Paper: PMC3091769
Gene lists read by software from the paper's tables and supplementary files (Rummagene). Names were converted to human gene symbols, whatever the organism studied; row order is not kept.

Column: 1471-2164-11-642.nxml--Gene
Caption: to the expression array, the monocyte population had a very high expression of CD14, CCR**2**  Selected marker and cytokine gene expression signals and their differential scores after differentiation to macrophages and DCsCD1ACD1BCD1CCD4CD14CD40CCL2CCL3CCL13CCL17CCL22CCL23CCL26CCR2CSF1RLY9/SLAMF3SLAMF7SLAMF8SLAMF9SELL/CD62LDC-SIGN/CD209DC-STAMP/TM7SF4TREM2
Genes (19): CCL13, CCL17, CCL2, CCL22, CCL23, CCL26, CCL3, CCR2, CD14, CD1A, CD1B, CD1C, CD4, CD40, CSF1R, SLAMF7, SLAMF8, SLAMF9, TREM2
